Paper: PMC3553120
Gene lists read by software from the paper's tables and supplementary files (Rummagene). Names were converted to human gene symbols, whatever the organism studied; row order is not kept.

Column: pone.0054451.s002.doc-0-Gene_name
Caption: were measured by real-time RT-PCR, as previously described [30]. The primers are listed in **Table S2**  Sequences of primers for real-time RT-PCR amplification of 30 selected genes.(DOC)  Click here for additional data file
Genes (29): UCHL1, HDAC9, CABP7, IER3, RAD51, NCEH1, ZNF629, SDC2, JAKMIP1, PID1, PCDH9, GSTA4, ACKR3, CXCL8, GPR75, TMEM182, CCL15, CHEK2, ATG10, NFKB2, RUVBL1, IL32, SLCO4A1, MAPK8, SPSB1, PCBD2, PBK, IL1A, HMBOX1

Column: pone.0054451.s003.doc-0-Protein_name
Caption: induce highly variable gene expression profiles (Fig. 2), affecting 672 genes in vaccinated subjects (**Tab. S3**)  The genes modulated after administration of EV71 inactivated vaccine (human diploid cells).(DOC)  Click here for additional data file
Genes (648): PRG3, ASRGL1, RIDA, SRGAP2, SLC6A5, AGFG2, ABCG5, OBSCN, VCX, PHACTR1, CCL26, KIF2C, ICA1, IL1A, CFAP92, NR4A3, CXCL3, SH2D1B, SPAG4, DMD, COX11, NDFIP1, CLN8, DGKE, CYP4V2, TXNRD2, TRIM23, COBLL1, TBC1D16, GNL1, LRRC34, TOP2A, GCAT, ALDH18A1, DHFR2, NTSR1, SWAP70, APBA3, RASD1, DPF3, CDH7, INPP5A, YPEL4, GRIN1, ZSCAN10, AP1S3, TMCO6, NEK7, ZXDA, NUP98, NINJ1, CYBA, VMAC, NKD2, PSEN1, SIGLEC15, BMF, G0S2, NEUROG1, PTPRS, KCNF1, SLA2, NEK9, EGR4, OR10P1, MFAP5, FCRL3, GTF2A1, ULK2, GALK2, PPP6R1, MACROD2, CENPK, ABCG1, CCL3, MAN2C1, DARS2, SLC41A2, REG4, TP63, ANKRD44, CKAP2, KIF1B, NCS1, LGMN, DKK2, ATP2B4, URB1, OTUD4, FAR2, LPIN3, BCS1L, RLN2, PML, HSD17B6, OIP5, NDC80, OVGP1, AHI1, HBE1, SKA1, ISCA1, SHOX, SYT15, LIF, VPS18, TMPO, PLS3, CCL23, DFFB, LEPR, GABRQ, CHCHD7, TCL1B, VNN1, BEST3, PYCR1, PTGDR, TPX2, APLF, CNR1, ROCK2, RACGAP1, HDHD2, CD86, TSGA10, NEK6, PCBD2, KLKB1, CBS, KIF20B, COL9A3, ACHE, SNX8, GON4L, B3GALT2, KLF5, RNF175, POC1A, SLC46A2, SLC7A5, GNMT, SPICE1, ZBTB24, KYNU, FNDC3A, ESRP2, CYP1A1, NPPB, DHRS3, CENPM, FBXW8, VPS41, RBP5, NUDT15, CXCR3, A4GALT, NUPR1, KIF18B, ATP5MC3, NUDT3, ELP4, RER1, KRT38, HIBCH, NCDN, SCML1, F3, MAD2L1, PLEKHA8, DDX25, ACP5, CDKN3, ANKMY1, NUTF2, SOX5, QKI, MAGI1, DMTN, EDN1, EMD, MED9, DEPDC1B, NNMT, RDM1, ZNF251, SGO2, RNF170, ASB9, UBQLN4, MCM4, ZNF469, HSPA5, NCAM1, GZMK, PTGES, RBPMS2, TIMELESS, FIG4, PGM2L1, DNAJC21, MET, NFKBIZ, VDR, SLAMF6, NLRP3, MAPDA, PID1, RASAL1, PECR, CUBN, IKZF4, TTK, MMP19, RUVBL1, GEM, SCLY, HAS3, TPD52, CBR4, TGFB3, SMC2, RBL1, PIF1, KLF6, UBE3D, MELK, RSU1, OSM, ACKR3, FFAR2, NRP1, DEFA3, SLC9A8, ADGRF3, MAP10, PLIN5, COQ2, ERMN, PDSS2, TRIM35, PLPP5, BOLA3, WWC1, HMMR, ZC3H12A, GPR34, ZNF629, SLC1A4, ODF4, BASP1, WNT1, GNB5, TBC1D24, BLZF1, RAD18, CYTH2, FMO5, DCSTAMP, SLC22A4, TAGLN, SLC25A23, TMEM182, S100A5, CYP4F2, P2RY6, IER3, ATP2B3, TFCP2, LPCAT1, ZNF527, LHX5, TCAP, OR6M1, CKLF, USP13, ABHD12, RSPH4A, DERL3, FEM1B, PMCH, STRC, SEMA7A, ID1, PHLDA2, MAPK8, SLCO4A1, ARHGEF5, SDS, TTLL12, SLC35B3, RAPGEF2, UBN2, SMUG1, TNFAIP6, ZNF224, ICAM1, TOM1L2, ATG7, IRAK2, FOXD1, CRK, AQP9, ATP11C, IL17C, UHRF1, ATG10, SEMA3F, LFNG, CCL20, LOXL2, CDC42EP2, NOS1, ZP3, PIGW, HDAC9, PAX5, ZCCHC7, SH3RF2, MAP4, CD80, RAD54L, SMPD3, STX11, MAP9, KLRC1, PDS5A, MAP3K20, PIP4K2B, HJURP, ZFP36, SLC43A2, MRPL52, ZNF835, BRCA1, CCL4, DNA2, PPP2R5C, ABI2, CD160, PIN4, PIK3R5, EMP1, PIP5KL1, ANO9, INTS3, IL2RG, SCN4B, SRSF8, AGBL2, FMNL3, GPX3, FBLN5, TRPV4, DPAGT1, SOX4, COL4A5, SPSB1, TRPC4AP, LIMA1, LRP6, NEIL2, FOXD2, POP5, CCAR2, LYPD3, UNKL, CATSPER3, VGLL2, STT3A, SFXN2, CCNB1, PDE4A, RAD51, PPP1R3F, SPHK1, ZNF613, ZNF44, IL1B, SKIL, LRG1, DAPK1, PARD6G, PROC, BCOR, SHCBP1, XAB2, LMTK1, CBX8, DLX1, IL26, TIMD4, PDLIM7, EIF2AK1, PDE4DIP, WFDC8, SPART, NR4A1, DHODH, CYLC2, GRAP, FOXD4, PIP5K1A, HIGD1A, CCNB2, ADAMTS10, IFT80, ZNF8, IGFBP5, ING5, BLOC1S4, PLAU, LSS, PSORS1C1, CAPRIN1, INTS7, ZNHIT2, FGFBP3, GFPT2, RERG, RGS12, HFE, NCAPG2, POLE2, DKK3, LARS1, ADRA1D, LY6G5B, LAYN, SLURP1, MCM9, C1S, STAT5A, SNAI1, ZWINT, ABI3, ITGA5, NFKB2, BFSP2, MYCT1, STON1, PCDH9, AUH, MAML2, OGG1, SEMA4F, LRTOMT, RIMS2, ENG, ANXA2, OAS2, PPP1R10, KRT2, APOL3, ABCB1, NCEH1, BRD1, ZNF479, PCLAF, GAL3ST3, STRBP, MMRN2, ABLIM2, USP36, PBK, NAP1L1, ADGRG3, ZDHHC16, ZNF445, BCCIP, SAMHD1, DPP4, TYMS, PIK3IP1, PIP5K1B, SPATA7, UCHL1, SLC16A3, DLGAP5, DKKL1, M6PR, ARHGEF7, RRAD, SLC26A11, SPR, KCTD1, MYO1C, TNFRSF17, CHD6, FGF18, HES6, NIPA1, CXCL1, FBXO4, TMEM88, AGMAT, ACTA1, EPDR1, TUT1, RAMP1, MYLIP, CYP1B1, OTUD7B, CAPN8, ABHD1, MYO1E, ECT2, SCML4, HERC4, SLC33A2, SH2D2A, CCL15, DPY19L1, PPP1R15A, RLBP1, CDC45, CHEK1, BRI3BP, ZHX2, ERCC4, TNNT3, ROR1, PRG2, CENPA, ABCG2, GRIN3A, TMEM35A, NFE2L1, SPAG9, CXCL8, MBOAT2, OR6K2, TLR8, CARF, NUP93, ZFR2, PRIM2, OR5A1, RYBP, NTHL1, CABLES1, PAX6, BIRC5, GADD45G, TNFSF14, RNF103, RANBP6, GPR75, APAF1, SOX8, SEMA6B, CD300LB, CRY2, MYO3A, TMEM237, GPR84, TFAM, CEP43, LYZL1, PGP, MAP7, FABP5, S1PR2, RNF122, CCDC85C, CABP7, TK1, RASA3, OLR1, LPCAT4, ATP23, PARP4, TTLL1, CA1, FCRL1, GSTA4, RND1, DSE, EPHA4, SLC25A10, RAB15, SLC12A7, ZNF165, VCX3A, CHEK2, PCDHB9, TBX1, GINS2, IL2RA, RAB9B, CFAP418, FRMD4A, A2M, MAGEB2, GPR15, SNRPC, CENPU, CD24, ETNK1, HBS1L, IL32, EAF2, CSNK1D, FBXL16, PAIP2B, UBE2C, DIDO1, NFKBIA, KRTAP11-1, NHLRC2, DGKH, ZNF732, TNFAIP2, PELO, TAF5L, SMURF2, MTARC1, ACTN3, CCNA2, HMBOX1, RAP1GAP, MERTK, ZNF175, MEAK7, CHRNB3, ZNF215, SKA3, SDC2, TCF7L2, EPB41L3, USP11, PRMT7, HBEGF, GRIPAP1, SRC, SCT, IFNA10, SLC43A1, FBXO28, IRX3, ASF1B, RIMS3, SERPINI1, RNF19B, JAKMIP1, PXMP2, DNASE1, NOTCH4
